Paper: PMC8317352 (part 1 of 3)
Gene lists read by software from the paper's tables and supplementary files (Rummagene). Names were converted to human gene symbols, whatever the organism studied; row order is not kept.

Column: 12915_2021_1080_MOESM8_ESM.xlsx-C_Blue_in_Fig_S4A_Venn_1052-Blue_in_Fig_S4_Venn_AP_vs_UM_and_UC-F_and_or_UC-M_DEGs_in_2_of_three_comparisons
Caption: GABA receptor signaling, nervous system development, and psychological disorders (Additional file 7C-F; Additional file **8**)  Additional file 8. Ingenuity Pathways Analysis (IPA) of DEGs specific to the AP, by comparison with two or more of the other (UM, UC-M, and/or UC-F) models. (.xlsx). Significantly enriched: (A) Pathway and (B) Disease-related GO terms are shown, with the p-value and the DEGs from which each term was derived. (C-G) All genes with differential expression between the AP and the three other models (gene list in C: comparison to UM, UC-M, UC-F) were compared with genes (D-E) that were significant in a transcription-wide association study (TWAS) of autism or that (F-G) had genome-wide significance for de novo protein-coding variants associated with neurodevelopmental disorders, as described in the results text. n = 4; data values are in Additional file 5
Genes (929): ABCC8 ABHD15 ABLIM1 ACACB ACSF2 ACSS1 ACTG2 ACTN1 ACTN2 ADA2 ADAM15 ADAMTS1 ADAMTS12 ADAMTS15 ADAMTS2 ADARB2 ADCYAP1R1 ADGRG6 ADM2 ADRA1A ADRA1B ADRA2A ADRA2C AGPAT2 AGTRAP AHNAK AHRR AJUBA AK7 AKAP14 ALPK1 ALS2CL AMBN ANKH ANKRD1 ANKRD33B ANKRD65 ANLN ANO5 ANXA1 ANXA11 ANXA2 ANXA5 APOBEC3C APOL2 ARHGAP11A ARHGAP42 ARL4D ARSJ ARX ASF1B ASIC4 ASS1 ATAD2 ATP8B3 AURKB B2M B3GNT9 B4GALT1 BAMBI BARHL1 BCAM BCL11A BCL11B BCL2L12 BIRC5 BMP4 BMP6 BMP7 BORA BRINP2 BRS3 BTBD19 BTG2 BTN2A2 BTN3A2 BTN3A3 BUB1 BUB1B C11orf96 C1QL2 C1QL3 C1QTNF1 C1orf115 C1orf216 C21orf91 C6orf118 CA10 CA8 CACNA1A CACNA1I CACNA2D3 CALD1 CALHM5 CAMK2N1 CARD10 CAV2 CAVIN1 CBR1 CCDC102A CCDC125 CCDC68 CCDC80 CCK CCN1 CCN2 CCNA2 CCNB1 CCND1 CD248 CD55 CD82 CD9 CDC20 CDC42BPG CDC42EP1 CDC6 CDCA2 CDCA5 CDCA8 CDH7 CDK1 CDK2 CDK6 CDKN1A CDKN2B CDT1 CEBPB CEBPD CELSR1 CENPF CENPM CENPN CEP55 CFC1 CGNL1 CHEK1 CHRM2 CHRM5 CHST15 CHST6 CHST9 CIB1 CKAP2L CKS1B CKS2 CLDN3 CLDN5 CLSTN2 CLVS1 CMTM7 CMTM8 CNGA3 CNKSR3 CNN1 CNNM1 CNTN2 CNTN5 COBLL1 COL11A1 COL18A1 COL1A1 COL20A1 COL27A1 COL2A1 COL3A1 COL4A5 COL4A6 COL5A1 COL6A2 COLEC12 CORT CPA4 CPLX1 CPLX2 CPNE4 CPNE6 CPT1A CRH CRISPLD2 CRTAP CRYAB CRYZ CSMD1 CSPG4 CSRNP1 CTPS2 CTSC CTSH CTSV CXCL14 CYB5R4 CYBA CYBRD1 CYP1B1 DAB2 DACT1 DBX1 DCBLD2 DCT DDC DDR2 DENND2C DEPDC1 DGKK DHRS3 DHRS4L2 DHX58 DIAPH2 DIRAS3 DLGAP1 DLGAP5 DLX1 DLX2 DLX5 DLX6 DMBX1 DMRTA2 DNASE2B DOC2B DOCK9 DOK6 DPP10 DPP6 DPY19L1 DRAM1 DRP2 DSCAM DSCC1 DSEL DSG2 DSN1 DTL DUSP10 E2F1 ECEL1 ECT2 EEF1AKMT3 EFHD1 EFNA4 EFS EGF EGFL7 EGFR EGR1 EHD2 EHD4 EIF1AY EMILIN2 EMILIN3 EMP1 EMP2 EMP3 EMX1 EMX2 ENPP1 EOMES EPHA2 EPHA3 EPHA5 EPHA8 EPHB4 EPPK1 ERF ERFE ERO1B ESPL1 ESRRB ESRRG ETS1 EVC EXO1 EXPH5 EYA1 EZR F11R F2RL1 F3 FAH FAM110B FAM111A FAM111B FAM114A1 FAM124A FAM181B FAM43A FAM89A FANCD2 FANCI FAR2 FBN1 FBN2 FBXW4 FCGRT FGD5 FGF13 FGF14 FGFRL1 FHIP1A FKBP10 FKBP14 FKBP9 FLNA FLNB FLNC FLT4 FN1 FOXA1 FOXB1 FOXD1 FOXM1 FOXP2 FREM2 FRZB FSTL1 FUT1 FYCO1 FZD8 GABRG2 GABRQ GAD1 GAD2 GADD45B GALM GALNT12 GAS7 GASK1B GATA2 GATA3 GCNT1 GEM GFRA2 GHRH GJA1 GLIPR2 GLIS3 GNG5 GPC3 GPD2 GPER1 GPM6A GPR143 GPR157 GPR37 GPRC5C GPX8 GRAMD1C GRID2IP GRIP1 GSG1 GSN GTF2IRD2 GTSE1 GUCA1A GULP1 GYG1 GYPC HAPLN3 HCN1 HEG1 HEPH HEY1 HGF HJURP HLA-B HLA-E HMMR HMX1 HRC HROB HS3ST1 HSPA12A HSPA4L HSPB1 HSPB8 HSPG2 HTR2C IAH1 ID1 ID3 IER3 IGDCC3 IGF2 IGFBP3 IGFBP5 IGFBP7 IGSF21 IL13RA2 IMPA2 IMPG2 INPPL1 IQCJ-SCHIP1 IQGAP1 IQGAP2 IQGAP3 IRAG2 IRS4 ITGA2 ITGA5 ITGA9 ITGB5 ITPR2 ITPR3 ITPRIPL2 JAKMIP3 JHY KANK2 KCNA5 KCNB2 KCNG1 KCNIP3 KCNJ5 KCNJ6 KCNJ8 KCNK2 KCNMB2 KCNS3 KCTD12 KDELR3 KIAA1217 KIAA1671 KIF11 KIF20A KIF23 KIF2C KIF4A KIFC1 KIRREL3 KIZ KLF12 KLF14 KLF15 KLF9 KREMEN1 KRT18 KRT8 L3MBTL4 LAMA2 LAMB2 LAMP5 LANCL3 LCA5L LCN12 LDLRAP1 LEF1 LENG9 LGALS1 LGALS3 LHX1 LHX5 LHX6 LHX9 LIAT1 LIPG LIX1 LLGL2 LMO2 LMOD1 LMX1A LOXL4 LPAR1 LPCAT2 LPIN3 LRATD2 LRGUK LRIG3 LRP10 LRRC1 LRRC10B LTBP1 MAD2L1 MAF MAFA MAFB MAGT1 MAP10 MAP3K20 MAP3K8 MASP1 MBNL3 MCAM MCHR1 MCM10 MCM2 MCM3 MCUB MDFIC MEIS1 MEIS2 MELK MERTK MET METAP1D MFGE8 MGST1 MICA MICAL2 MMEL1 MMP14 MNX1 MOV10 MRC2 MRI1 MSN MSTN MSX1 MTMR11 MTUS1 MUC1 MVP MXD3 MYBL2 MYC MYH9 MYLK MYOF MYRIP NAAA NBPF14 NBPF19 NBPF26 NBPF8 NCAPG NCAPH NCEH1 NDC80 NDE1 NDRG1 NECAB1 NEDD4 NEDD9 NEK2 NEK6 NELL1 NEMP1 NES NET1 NETO2 NFATC1 NFATC4 NFIA NFKB2 NHLH1 NIBAN1 NID1 NKAIN2 NKAIN3 NKD1 NKX6-1 NKX6-2 NLGN4Y NOG NOS2 NOTCH2 NOTCH3 NPAS3 NPY1R NR3C2 NR5A1 NR5A2 NRGN NRXN3 NT5DC3 NUAK2 NUF2 NUP93 NXPH1 NXPH3 OAF OCA2 OLFM1 OLIG2 ONECUT1 OPRK1 ORC1 ORC6 OSGIN1 OTP OTX1 P3H2 PACSIN3 PALD1 PAPSS2 PARM1 PARP14 PARP4 PAWR PAX6 PBXIP1 PCARE PCDH11Y PCDH18 PCDHA1 PCDHA12 PCDHA6 PCDHB5 PCDHB6 PCDHB8 PCDHGB4 PCDHGB6 PCDHGB7 PCDHGC3 PCSK2 PCSK9 PDE1A PDE2A PDGFRB PDLIM3 PDPN PDYN PEG3 PERP PGF PHF19 PHLDA1 PHLDB2 PHYHD1 PHYHIP PIEZO1 PIEZO2 PIF1 PIMREG PIR PITX2 PKN3 PKP2 PLAAT3 PLAT PLAU PLAUR PLCD3 PLEKHF1 PLEKHG4B PLIN3 PLK1 PLP2 PLPP3 PLSCR1 PLXNA2 PLXND1 PMAIP1 PMP22 POC1A POGLUT3 PON2 POTEF POU3F2 POU4F1 POU6F2 PPARA PPFIBP2 PPP1R1C PPP2R2C PRC1 PRCD PRDM16 PRDM8 PREX1 PRIMA1 PRKAR1B PRKCD PROSER2 PRPH PRR11 PRR5L PRRX1 PRSS33 PRTG PSD4 PTER PTGER3 PTHLH PTPMT1 PTPN14 PTPN3 PTPRB PTPRD PTPRH PTPRT PYGL RAB11FIP1 RAB27A RAB32 RAB3IL1 RAI2 RASEF RASL11B RBM47 RBMS1 RBP1 RCAN2 REC8 REEP4 REST RFPL2 RGS2 RGS7 RHBDF1 RHOC RHPN2 RILPL2 RIOX2 RIPOR2 ROBO3 ROR2 RPP25 RPRM RREB1 RSPH1 RSPO1 RSPO2 RTN4RL2 RTP1 RUNX1T1 RXRG S100A6 S1PR3 SACK1D SACK1G SAMD4A SAPCD2 SAT1 SATB1 SBK2 SCN11A SCPEP1 SCRT2 SDC4 SEC24D SELENBP1 SERPINF1 SERPINH1 SERTM1 SEZ6L SGMS2 SGPP2 SH3KBP1 SHC1 SHH SHOX2 SHTN1 SIAH3 SIX3 SIX4 SIX5 SLC12A4 SLC1A5 SLC25A43 SLC2A10 SLC2A12 SLC38A4 SLC39A8 SLC6A1 SLC7A2 SLCO4A1 SLIT3 SLITRK6 SMAD3 SMAD6 SNTB1 SOX14 SOX21 SOX6 SP8 SPAG5 SPARC SPARCL1 SPC24 SPHK1 SPINK5 SPINT1 SPON1 SPON2 SPR SPRY2 SSH3 SST ST6GAL2 ST8SIA4 ST8SIA5 STAT6 STEAP3 STK17B STK26 STK3 STK32B STOM SUCLG2 SULF1 SWAP70 SYAP1 SYDE1 SYN2 SYNDIG1L SYNJ2 SYPL1 SYT6 SYT9 SYTL1 SYTL2 SYTL5 TACC3 TAFA4 TAFA5 TAGLN TAGLN2 TAL1 TBR1 TBX10 TCF4 TCIM TEAD3 TES TEX15 TEX30 TFAP2A TFPI2 TGFB1I1 TGFBR3 TGIF1 TGIF2 THBS1 THNSL2 THRB THSD4 TIAM2 TIMP3 TIPARP TJP2 TLCD1 TLCD2 TMCC3 TMEM108 TMEM109 TMEM131L TMEM132B TMEM144 TMEM42 TMEM63A TMSB4Y TNC TNFAIP2 TNFAIP3 TNFRSF12A TNFRSF19 TNNC1 TNR TNS3 TOM1L1 TOP2A TPBG TPM2 TPX2 TRAF5 TRAM2 TRANK1 TRIB3 TRIM56 TRIM58 TRIM59 TRIP13 TROAP TRPC5 TRPM3 TSTD1 TTC34 TTC6 TTF2 TTK TTN TUBB6 TWIST1 TYW3 UAP1L1 UBE2C UCP2 UHRF1 UNC13C UNC5B UNC93B1 USP9Y VAMP1 VASN VAX1 VCL VIM VWA7 VWDE WDR62 WDR72 WEE1 WFDC1 WFS1 WIPF1 WNT10B WNT5A WNT8B WSCD2 WWTR1 XKR5 XRCC2 YAP1 YBX3 ZBTB42 ZBTB7B ZC3HAV1 ZCCHC24 ZEB2 ZFP28 ZFP36L2 ZFPM2 ZIC2 ZIC3 ZNF185 ZNF217 ZNF229 ZNF248 ZNF300 ZNF471 ZNF503 ZNF562 ZNF667 ZNF680 ZNF736 ZNF804A ZNF829 ZNF835 ZNF880 ZWINT

Column: 12915_2021_1080_MOESM8_ESM.xlsx-D_Pain_et_al_2019_TWAS_sig_gene-AADAT
Genes (42): ADGRG6 ANXA1 AP3B1 ARHGAP27 ARL17B ARL3 ATG10 CASP8 CISD2 CRHR1 CTSB FLACC1 H4C3 HMGN1 KANSL1 LRRC37A LRRC37A2 MAPT MDH1 MFHAS1 MLF1 MSRA MTMR9 MUTYH PDIA6 PINX1 PKP4 PLEKHM1 PTGDR RSRC1 SERPINA1 SLC9D1 SOX7 STIMATE TM2D2 TNPO3 UGP2 WDPCP WDR82 WNT3 XKR6 XRN2

Column: 12915_2021_1080_MOESM8_ESM.xlsx-F_Coe_Kaplanis_Sig_Gene-CREBBP
Genes (375): ABI2 ABL1 ACHE ACTC1 ADAP1 ADCY5 ADNP AFF3 AGAP2 AGO1 AGO3 AGO4 AHDC1 ALG13 AMER1 ANK2 ANKRD11 ANP32A AP2S1 AQP10 ARF1 ARHGAP35 ARID1A ARID1B ARID2 ASH1L ASXL1 ASXL3 ATP1A3 ATP6V0A1 ATP6V1A ATRX AUTS2 BCL11A BCL11B BCOR BRAF BRPF1 BTF3 C2orf42 CABP7 CACNA1A CACNA1C CACNA1E CACNA1G CAMK2B CAMK2G CAMTA1 CAPN15 CAPRIN1 CASK CASZ1 CBL CDC42BPB CDK13 CDK8 CDKL5 CERT1 CHAMP1 CHD2 CHD3 CHD4 CHD7 CHD8 CLASP1 CLCN4 CLTC CNKSR2 CNOT3 COG4 COL2A1 COL4A1 COL6A1 CSNK2A1 CSNK2B CTBP1 CTCF CTNNB1 CUL3 DDX23 DDX3X DEAF1 DHDDS DLG4 DLX3 DNM1 DNM1L DNMT3A DPF2 DSCAM DSP DVL3 DYNC1H1 DYRK1A EBF3 EEF1A2 EFTUD2 EGLN2 EHMT1 ENO3 EP300 ERF FBN1 FBXO11 FBXW7 FGF12 FGFR2 FGFR3 FOSL2 FOXG1 FOXP1 FOXP2 GABRA1 GABRB2 GABRB3 GATA3 GATAD2B GIGYF1 GLRA2 GNAI1 GNAO1 GNAS GNB1 GNB2 GRIA2 GRIN1 GRIN2A GRIN2B H1-4 H2AC6 H3-3A HDAC4 HDAC8 HECW2 HIVEP2 HIVEP3 HK1 HMGXB3 HNRNPD HNRNPK HNRNPU HRAS HUWE1 IQSEC2 IRF2BPL ITPR1 KANSL1 KAT6A KAT6B KCNA2 KCNB1 KCNC1 KCND3 KCNH1 KCNJ6 KCNK3 KCNQ2 KCNQ3 KCNS3 KCNT1 KDM5B KDM5C KDM6A KDM6B KIDINS220 KIF11 KIF1A KIF5C KLF7 KMT2A KMT2B KMT2C KMT2D KMT2E KMT5B KRAS LARP4B LEO1 LZTR1 MAGEL2 MAP2K1 MAP3K7 MAPK3 MAST1 MBD5 MECP2 MED12 MED13L MEF2C MEIS2 MFN2 MIB1 MMGT1 MN1 MORC2 MSL2 MSL3 MTF2 MTOR MYCN MYO1E MYT1L NAA10 NAA15 NACC1 NEXMIF NFE2L3 NFIA NFIX NONO NOTCH1 NR2F1 NR4A2 NSD1 NSD2 ODC1 OGT PACS1 PACS2 PAPOLG PBX1 PCDH19 PDHA1 PDK2 PHF12 PHF21A PHF3 PHF6 PHIP PIK3CA PIK3R1 PIK3R2 PLAC8L1 PLK5 POGZ POU3F3 PPM1D PPP1CB PPP2CA PPP2R1A PPP2R5D PRKAR1B PRKCA PRKD1 PRPF18 PRPF8 PRR12 PSMC5 PSMG4 PTCH1 PTCHD1 PTEN PTPN11 PUF60 PURA QRICH1 RAB11A RAB14 RAC1 RAI1 RERE RFX8 RHOBTB2 RIT1 RPL26 RPS6KA3 RRP8 RYR2 SAMD9 SATB1 SATB2 SCN1A SCN2A SCN8A SEPTIN10 SET SETBP1 SETD1A SETD1B SETD2 SETD5 SF3B1 SHANK3 SHISA6 SHOC2 SIN3A SKI SKIDA1 SLC2A1 SLC35A2 SLC6A1 SMAD4 SMARCA2 SMARCA4 SMARCB1 SMARCD1 SMC1A SMC3 SNAP25 SNAPC5 SNX5 SON SOX10 SOX11 SOX5 SPAST SPEN SPRY2 SPTAN1 SRCAP SRRM2 SRSF11 STAG2 STARD9 STC1 STXBP1 SUSD4 SYNCRIP SYNGAP1 SYT1 TAB2 TAF1 TAOK1 TBL1XR1 TBR1 TCF12 TCF20 TCF4 TCF7L2 TFE3 TLK2 TMEM106B TMEM178A TMEM42 TNPO2 TNPO3 TNRC6B TRA2B TRAF7 TRIO TRIP12 TRPM3 TRRAP U2AF2 UBE3A UBTF UNC80 UPF1 UPF3B USP7 USP9X VAMP2 VCF1 VEZF1 WAC WDFY3 WDFY4 WDR26 WDR37 WDR45 WDR87 YTHDF3 YWHAG YY1 ZBED11 ZBED8L ZBTB18 ZBTB20 ZBTB7A ZC4H2 ZEB2 ZFHX4 ZMYND11 ZNF148 ZNF292

Column: 12915_2021_1080_MOESM4_ESM.xlsx-B_Antibodies-Additional_file_4_Antibodies_used_for_Immunocytochemistry
Caption: one or more of the unrelated control NPCs. Percentages of cells in S and **4**  Additional file 4. Tables describing clones used and replicates performed, antibodies, cell counts, and data values. (.xlsx). (A) Indication of which clonal line was used for each biological replicate experiment and the number of biological replicates that were performed to procure the data for each figure panel. (B) Antibodies used for immunocytochemistry and immunoblotting, with the dilutions, suppliers, and host species indicated. (C) Number of Ki67-expressing NPCs and total number of DAPI-stained nuclei quantified to define the Ki67-expressing fraction in Fig. 2F. For Fig. 3D, total number of neurons used for quantitation of neurite length, based upon number of DAPI-expressing nuclei. Additional sheets provide data values for each figure panel involving <6 replicate experiments are also provided here or as indicated
Genes (8): DLX2 GJA1 MAP2 PAX6 SLC32A1 SOX1 TBR1 TGFB2

Column: 12915_2021_1080_MOESM4_ESM.xlsx-Additional_file_11B-Unnamed_0
Genes (14): DLX2 EPHA5 GJA1 HCN1 ITGA1 ITGA5 ITGB5 KCNJ5 LHX1 NEUROD1 PAX6 SCN1A SLIT2 TBR1

Column: 12915_2021_1080_MOESM5_ESM.xlsx-AP_vs_UM-Gene_symbol
Caption: distinguishing neurons from the four models, we performed RNA-seq analysis on cortical neuroids after 1**5**  Additional file 5. Differentially expressed genes. (.xlsx). DEGs were obtained by pairwise comparisons of normalized RNA-seq expression data from the four models, including calculation of the log2 fold change, FDR corrected p-values (padj), and average RPKM values across the sample types analyzed. See Methods for further information. (n = 4)
Genes (1463): ABCA10 ABCA12 ABCC8 ABCC9 ABHD15 ABLIM1 ACACB ACE ACOT11 ACSF2 ACSS1 ACTA2 ACTG2 ACTL10 ACTN1 ACTN2 ADA2 ADAM12 ADAM15 ADAM33 ADAM9 ADAMTS1 ADAMTS12 ADAMTS15 ADAMTS17 ADAMTS2 ADARB2 ADCYAP1R1 ADGRG6 ADM2 ADRA1A ADRA1B ADRA2A ADRA2C ADRB2 AGPAT2 AGTRAP AHCY AHNAK AHR AHRR AIFM2 AJAP1 AJUBA AK5 AK7 AKAP14 ALDH1A2 ALDH8A1 ALDH9A1 ALKAL2 ALPK1 ALPK2 ALS2CL AMBN ANKH ANKRD1 ANKRD33B ANKRD63 ANKRD65 ANLN ANO5 ANXA1 ANXA11 ANXA2 ANXA3 ANXA5 ANXA6 AOAH APLN APOBEC3C APOL2 ARHGAP11A ARHGAP18 ARHGAP20 ARHGAP22 ARHGAP29 ARHGAP31 ARHGAP42 ARHGEF6 ARL4D ARSI ARSJ ARX ASB13 ASF1B ASIC4 ASPM ASS1 ASXL3 ATAD2 ATL3 ATP10A ATP2B4 ATP8B3 AURKA AURKB AURKC AXL B2M B3GAT2 B3GNT9 B4GALNT3 B4GALT1 BAMBI BARHL1 BCAM BCHE BCL11A BCL11B BCL2L12 BCO2 BDNF BFSP1 BIRC5 BMP1 BMP4 BMP5 BMP6 BMP7 BMP8B BORA BRINP2 BRS3 BTBD19 BTG2 BTN2A2 BTN3A2 BTN3A3 BUB1 BUB1B C11orf96 C14orf180 C1QL2 C1QL3 C1QTNF1 C1R C1orf115 C1orf216 C1orf226 C21orf91 C3orf18 C3orf52 C6orf118 C6orf141 C8orf88 CA10 CA8 CACNA1A CACNA1B CACNA1I CACNA2D3 CALB2 CALCR CALCRL CALD1 CALHM5 CAMK2N1 CARD10 CASQ1 CAV1 CAV2 CAVIN1 CAVIN2 CBLN3 CBR1 CBS CCDC102A CCDC125 CCDC141 CCDC163 CCDC180 CCDC39 CCDC68 CCDC80 CCDC9B CCK CCL2 CCN1 CCN2 CCNA2 CCNB1 CCND1 CCNP CD248 CD274 CD302 CD55 CD82 CD9 CDC20 CDC42BPG CDC42EP1 CDC45 CDC6 CDCA2 CDCA5 CDCA8 CDH7 CDK1 CDK2 CDK6 CDKN1A CDKN2B CDKN3 CDS1 CDT1 CEBPB CEBPD CELSR1 CENPA CENPF CENPM CENPN CENPU CEP55 CERS2 CFAP61 CFC1 CFI CGN CGNL1 CHCHD2 CHDH CHEK1 CHRM2 CHRM5 CHRNA3 CHRNB4 CHST14 CHST15 CHST6 CHST9 CIB1 CILK1 CKAP2L CKS1B CKS2 CLDN1 CLDN3 CLDN4 CLDN5 CLIC6 CLSTN2 CLVS1 CLVS2 CMKLR2 CMTM7 CMTM8 CNGA3 CNKSR3 CNN1 CNNM1 CNTN2 CNTN5 CNTNAP2 CNTNAP3B COBLL1 COL11A1 COL12A1 COL14A1 COL18A1 COL1A1 COL20A1 COL27A1 COL2A1 COL3A1 COL4A1 COL4A2 COL4A5 COL4A6 COL5A1 COL5A3 COL6A2 COL8A1 COL9A3 COLEC12 CORT CPA4 CPLX1 CPLX2 CPNE4 CPNE6 CPNE8 CPT1A CRABP1 CRH CRIM1 CRISPLD2 CRTAP CRYAB CRYBG2 CRYM CRYZ CSF1 CSMD1 CSPG4 CSRNP1 CTDSP1 CTNNA2 CTPS2 CTSC CTSH CTSV CTSZ CTXND1 CXCL14 CYB561 CYB5R4 CYBA CYBRD1 CYP1A1 CYP1B1 DAAM2 DAB2 DACT1 DBH DBX1 DCAF4L1 DCBLD2 DCN DCT DDC DDIAS DDIT4L DDN DDR2 DDX3Y DDX60L DENND1B DENND2C DEPDC1 DGKK DHRS3 DHRS4L2 DHX58 DIAPH2 DIAPH3 DIO2 DIRAS3 DLC1 DLEU7 DLGAP1 DLGAP5 DLX1 DLX2 DLX5 DLX6 DMBX1 DMKN DMRTA2 DNASE2B DNMT3B DOC2B DOCK1 DOCK11 DOCK9 DOK6 DPP10 DPP6 DPY19L1 DRAM1 DRAXIN DRP2 DSCAM DSCC1 DSEL DSG2 DSN1 DTL DTX3L DUSP10 DYNC1I1 DYRK3 E2F1 E2F2 E2F7 ECEL1 ECT2 EDA2R EDIL3 EDN1 EEF1AKMT3 EFHD1 EFNA4 EFS EGF EGFL6 EGFL7 EGFR EGR1 EHD2 EHD4 EIF1AY ELK3 ELOVL1 EMILIN2 EMILIN3 EMP1 EMP2 EMP3 EMX1 EMX2 ENPP1 ENPP2 ENTREP1 EOMES EPAS1 EPHA2 EPHA3 EPHA5 EPHA8 EPHB4 EPPK1 ERAP2 ERF ERFE ERO1B ESCO2 ESPL1 ESRRB ESRRG ETFB ETS1 EVA1A EVA1C EVC EXO1 EXPH5 EYA1 EYA4 EYS EZR F11R F2RL1 F2RL2 F3 FAH FAM107A FAM110B FAM111A FAM111B FAM114A1 FAM124A FAM181B FAM43A FAM89A FANCD2 FANCI FANK1 FAR2 FAS FBN1 FBN2 FBXO2 FBXW4 FCGRT FGD5 FGF10 FGF13 FGF14 FGF7 FGFR2 FGFRL1 FHIP1A FIGNL2 FILIP1L FKBP10 FKBP14 FKBP9 FLI1 FLNA FLNB FLNC FLT4 FN1 FNDC5 FOLH1 FOSL1 FOSL2 FOXA1 FOXB1 FOXC1 FOXD1 FOXM1 FOXP2 FPGT FREM2 FRMD6 FRZB FSTL1 FUT1 FYCO1 FZD5 FZD8 GABRE GABRG2 GABRQ GAD1 GAD2 GADD45B GALM GALNT12 GALNT5 GAS6 GAS7 GASK1B GATA2 GATA3 GCNT1 GCNT4 GDF5 GEM GFRA1 GFRA2 GHRH GINS1 GINS4 GJA1 GLIPR1 GLIPR2 GLIS3 GNG12 GNG5 GPAT3 GPC3 GPC4 GPD2 GPER1 GPM6A GPNMB GPR12 GPR143 GPR157 GPR37 GPR52 GPRC5C GPX8 GRAMD1C GREB1L GREM1 GRID2IP GRIP1 GRM6 GRPR GSC2 GSG1 GSN GTF2IRD2 GTSE1 GUCA1A GULP1 GYG1 GYPC H1-0 HAPLN3 HASPIN HBEGF HCN1 HCRT HEG1 HEPH HEY1 HGF HJURP HKDC1 HLA-B HLA-E HLF HMMR HMX1 HRC HRH1 HROB HS3ST1 HS3ST4 HSPA12A HSPA4L HSPB1 HSPB8 HSPG2 HTR2C HTR7 HTRA1 IAH1 ICAM1 ID1 ID3 IDNK IER3 IFI44 IFI44L IFITM3 IGDCC3 IGF2 IGFBP3 IGFBP5 IGFBP6 IGFBP7 IGLON5 IGSF21 IKBIP IL11 IL13RA1 IL13RA2 IL17RC IL1R1 IL32 IMPA2 IMPG2 INPP5D INPPL1 IQCJ-SCHIP1 IQGAP1 IQGAP2 IQGAP3 IRAG2 IRF5 IRS1 IRS4 ISLR ITGA1 ITGA11 ITGA2 ITGA3 ITGA5 ITGA9 ITGAV ITGB3 ITGB4 ITGB5 ITPR2 ITPR3 ITPRIPL2 JADE2 JAKMIP3 JHY KANK2 KANK4 KCNA5 KCNB2 KCNG1 KCNG3 KCNIP3 KCNJ13 KCNJ2 KCNJ5 KCNJ6 KCNJ8 KCNK1 KCNK2 KCNMB2 KCNN3 KCNS3 KCTD12 KCTD8 KDELR3 KDM5D KDM7A KIAA0040 KIAA1217 KIAA1671 KIF11 KIF14 KIF18A KIF18B KIF19 KIF20A KIF23 KIF2C KIF4A KIFC1 KIRREL1 KIRREL3 KIZ KL KLF12 KLF14 KLF15 KLF5 KLF9 KNL1 KREMEN1 KRT17 KRT18 KRT19 KRT8 KRT80 L3MBTL1 L3MBTL4 LAMA2 LAMB2 LAMC1 LAMC2 LAMP5 LANCL3 LARGE2 LASP1NB LAYN LCA5L LCN12 LCTL LDLRAP1 LEF1 LENG9 LGALS1 LGALS3 LGI3 LGI4 LHFPL2 LHX1 LHX5 LHX6 LHX9 LIAT1 LIF LIMA1 LIPG LIX1 LLGL2 LMO2 LMOD1 LMX1A LMX1B LONRF3 LOXL4 LPAR1 LPAR3 LPAR4 LPCAT2 LPIN3 LRATD2 LRGUK LRIG3 LRMDA LRP10 LRRC1 LRRC10B LRRN4 LTBP1 LVRN LYPD1 MAD2L1 MAF MAFA MAFB MAGEL2 MAGT1 MAMDC2 MAP10 MAP3K20 MAP3K21 MAP3K5 MAP3K8 MASP1 MATN2 MBNL3 MCAM MCHR1 MCM10 MCM2 MCM3 MCUB MDFIC MEIS1 MEIS2 MELK MERTK MEST MET METAP1D MFAP3L MFAP5 MFGE8 MGAM MGAT4C MGAT5B MGST1 MICA MICAL2 MISP MITF MMEL1 MMP10 MMP14 MMP28 MMRN1 MNX1 MOCOS MOV10 MRC2 MRI1 MSN MSRB3 MSTN MSX1 MTMR11 MTUS1 MUC1 MVP MXD3 MYBL1 MYBL2 MYC MYD88 MYH15 MYH9 MYL12A MYL9 MYLK MYO1E MYO5C MYOF MYRIP NAAA NBPF14 NBPF19 NBPF26 NBPF8 NCAPG NCAPH NCEH1 NCMAP NDC80 NDE1 NDRG1 NDRG4 NECAB1 NEDD4 NEDD9 NEK2 NEK6 NELL1 NEMP1 NENF NES NET1 NETO2 NEUROD1 NEXN NFAM1 NFATC1 NFATC4 NFIA NFKB2 NGFR NHLH1 NIBAN1 NID1 NKAIN2 NKAIN3 NKD1 NKX2-8 NKX6-1 NKX6-2 NLGN4Y NMU NOG NOS2 NOTCH2 NOTCH3 NPAS3 NPIPA1 NPPB NPR3 NPY1R NQO1 NR3C2 NR4A2 NR4A3 NR5A1 NR5A2 NRGN NRK NRXN3 NSUN7 NT5DC3 NUAK2 NUF2 NUP93 NWD1 NXPH1 NXPH3 OAF OCA2 OCLN OIP5 OLFM1 OLFML2A OLIG2 ONECUT1 OPRK1 OPRM1 ORC1 ORC6 OSBPL10 OSGIN1 OTP OTX1 OXTR P2RY1 P3H2 PACSIN3 PALD1 PALLD PAPLN PAPSS2 PARD3B PARM1 PARP12 PARP14 PARP4 PARP9 PAWR PAX6 PBK PBXIP1 PCARE PCDH11Y PCDH18 PCDHA1 PCDHA12 PCDHA2 PCDHA6 PCDHB2 PCDHB3 PCDHB4 PCDHB5 PCDHB6 PCDHB7 PCDHB8 PCDHGA9 PCDHGB4 PCDHGB5 PCDHGB6 PCDHGB7 PCDHGC3 PCDHGC4 PCLAF PCSK2 PCSK6 PCSK9 PDE1A PDE1C PDE2A PDGFB PDGFRB PDLIM1 PDLIM3 PDLIM5 PDPN PDYN PEG3 PELI1 PERP PGF PHACTR2 PHF19 PHF21B PHLDA1 PHLDB2 PHYHD1 PHYHIP PIEZO1 PIEZO2 PIF1 PIMREG PIR PITX2 PKN3 PKP2 PLA2G4A PLAAT3 PLAT PLAU PLAUR PLCD3 PLD1 PLEKHF1 PLEKHG4B PLEKHH2 PLIN2 PLIN3 PLK1 PLK4 PLP2 PLPP3 PLSCR1 PLXNA2 PLXNC1 PLXND1 PMAIP1 PMP22 PNCK PNPO POC1A POGLUT3 POLR2J2 POMC PON2 POSTN POTEF POU3F2 POU4F1 POU6F2 PPARA PPFIBP2 PPP1R1C PPP2R2C PRC1 PRCD PRDM12 PRDM16 PRDM8 PRELP PREX1 PREX2 PRIMA1 PRKAR1B PRKCD PRKCQ PRMT8 PRODH PROSER2 PRPH PRR11 PRR5L PRRG3 PRRX1 PRSS23 PRSS33 PRTG PSD4 PTER PTGER3 PTGER4 PTGFR PTH2R PTHLH PTPMT1 PTPN14 PTPN3 PTPRB PTPRD PTPRE PTPRH PTPRT PXMP4 PYGL QSOX1 RAB11FIP1 RAB13 RAB27A RAB29 RAB31 RAB32 RAB3IL1 RAD51 RAD51C RAI2 RASEF RASGEF1A RASGEF1B RASGRF2 RASGRP1 RASL11B RASSF3 RAX RBBP7 RBM20 RBM47 RBMS1 RBP1 RCAN2 RDH10 REC8 REEP4 RERE REST RFPL2 RGS14 RGS2 RGS7 RGS7BP RHBDF1 RHBDF2 RHOC RHPN2 RILPL2 RIOX2 RIPOR2 RIPPLY3 RNF144B ROBO2 ROBO3 ROR2 RORC RPE65 RPP25 RPRM RPS4Y1 RREB1 RRM2 RSPH1 RSPO1 RSPO2 RTN4RL2 RTP1 RUNX1 RUNX1T1 RUNX2 RXRG S100A10 S100A11 S100A16 S100A6 S100B S1PR3 SACK1D SACK1G SALL1 SAMD4A SAPCD2 SAT1 SATB1 SATB2 SBK2 SCARA3 SCN11A SCN1A SCN4B SCN7A SCPEP1 SCRG1 SCRT2 SDC2 SDC4 SEC24D SELENBP1 SELENOP SERP2 SERPINE1 SERPINF1 SERPINH1 SERTM1 SEZ6L SFRP2 SFRP5 SGK1 SGMS2 SGO1 SGPP2 SH2D3A SH3KBP1 SH3RF2 SH3TC1 SHB SHC1 SHCBP1 SHD SHH SHOX2 SHROOM3 SHTN1 SIAH3 SIX3 SIX4 SIX5 SKA1 SLC12A4 SLC13A3 SLC15A3 SLC16A1 SLC18A2 SLC1A3 SLC1A5 SLC22A23 SLC25A43 SLC25A45 SLC2A10 SLC2A12 SLC30A3 SLC35F2 SLC38A4 SLC39A1 SLC39A8 SLC49A3 SLC6A1 SLC6A11 SLC7A11 SLC7A2 SLC9A2 SLCO1C1 SLCO4A1 SLFN12 SLIT1 SLIT2 SLIT3 SLITRK6 SMAD3 SMAD6 SNAI2 SNTA1 SNTB1 SNURF SOWAHB SOX14 SOX21 SOX6 SP8 SP9 SPAG5 SPARC SPARCL1 SPATA46 SPC24 SPC25 SPHK1 SPINK5 SPINT1 SPON1 SPON2 SPR SPRY2 SPTB SPTBN5 SRPX2 SSH3 SST ST6GAL2 ST8SIA4 ST8SIA5 STAT6 STEAP3 STING1 STK17B STK26 STK3 STK32B STOM STXBP2 STXBP5L SUCLG2 SULF1 SUSD5 SWAP70 SYAP1 SYCP2L SYDE1 SYN2 SYNC SYNDIG1L SYNGR2 SYNJ2 SYNPO SYPL1 SYT6 SYT9 SYTL1 SYTL2 SYTL5 TACC3 TACR1 TAFA4 TAFA5 TAGLN TAGLN2 TAL1 TANC1 TAP1 TBC1D30 TBC1D4 TBR1 TBX10 TC2N TCEAL5 TCEAL7 TCF19 TCF4 TCIM TCTA TDO2 TEAD3 TEAD4 TENT5B TES TEX15 TEX30 TFAP2A TFPI2 TGFB1I1 TGFB2 TGFBR2 TGFBR3 TGIF1 TGIF2 TGM2 THBS1 THNSL2 THRB THSD4 TIAM2 TIMP3 TIPARP TJP2 TK1 TLCD1 TLCD2 TLL1 TLN1 TM4SF1 TMBIM1 TMCC3 TMEM108 TMEM109 TMEM121 TMEM131L TMEM132B TMEM144 TMEM154 TMEM225B TMEM272 TMEM42 TMEM63A TMIE TMPRSS9 TMSB4Y TMT1A TNC TNFAIP2 TNFAIP3 TNFRSF10D TNFRSF12A TNFRSF19 TNNC1 TNNT1 TNR TNS3 TOM1L1 TOMM34 TOP2A TOR4A TPBG TPM1 TPM2 TPO TPX2 TRAF5 TRAM2 TRANK1 TRIB3 TRIM14 TRIM22 TRIM25 TRIM5 TRIM56 TRIM58 TRIM59 TRIM71 TRIP13 TRIP6 TROAP TRPC5 TRPM1 TRPM3 TRPV3 TSPAN19 TSPO TSTD1 TTC34 TTC6 TTF2 TTK TTN TTR TUBB6 TUSC1 TVP23A TWIST1 TXNRD2 TYRP1 TYW3 UAP1L1 UBE2C UCP2 UHRF1 UNC13C UNC5B UNC5C UNC93B1 USP9Y VAMP1 VANGL1 VASN VAX1 VCL VGLL3 VIM VWA7 VWDE WDR49 WDR62 WDR72 WEE1 WFDC1 WFIKKN2 WFS1 WIPF1 WNT10B WNT5A WNT7A WNT8B WSCD2 WWC1 WWC2 WWTR1 XKR5 XKR8 XRCC2 YAP1 YBX3 ZBTB42 ZBTB7B ZC3HAV1 ZCCHC24 ZDBF2 ZEB2 ZFP28 ZFP36L2 ZFPM2 ZFY ZIC2 ZIC3 ZNF124 ZNF185 ZNF217 ZNF22 ZNF229 ZNF248 ZNF300 ZNF331 ZNF367 ZNF385A ZNF385D ZNF454 ZNF471 ZNF474 ZNF503 ZNF558 ZNF560 ZNF562 ZNF578 ZNF619 ZNF630 ZNF667 ZNF680 ZNF717 ZNF736 ZNF804A ZNF829 ZNF835 ZNF880 ZWINT

Column: 12915_2021_1080_MOESM5_ESM.xlsx-AP_vs_UC-M-Gene_symbol
Genes (1175): ABCA8 ABCC4 ABCC6 ABCC8 ABHD15 ABHD3 ACACB ACKR3 ACP5 ACSF2 ACSS1 ACTN2 ADA ADA2 ADAM15 ADAMTS1 ADAMTS12 ADAMTS15 ADAMTS2 ADARB2 ADGRE5 ADGRG6 ADM2 ADRA1A ADRA1B ADRA2C ADSS1 AEBP1 AGPAT2 AGTRAP AHNAK AIF1L AJUBA AK7 AKAP3 AKAP5 ALG10B ALK ALPK1 AMN ANKFN1 ANKH ANKRD1 ANKRD24 ANKRD33B ANKRD65 ANLN ANO2 ANO5 ANOS1 ANXA1 ANXA11 AOC3 APOBEC3C APOBEC3F APOC1 APOE APOL2 AQP3 AR ARHGAP11A ARHGAP11B ARHGAP25 ARHGAP36 ARHGAP42 ARHGAP6 ARHGEF16 ARHGEF17 ARHGEF19 ARID5A ARMC3 ARMCX1 ASIC4 ASS1 ASTN2 ATAD2 ATF3 ATG10 ATOH8 ATP1A2 ATP6V1B1 AXDND1 B3GALNT1 B3GALT2 B4GALT1 BAMBI BARHL2 BCAM BCKDHA BCL11A BCL11B BCL2L12 BIRC5 BIRC7 BLVRB BMP2 BOK BORA BTBD19 BTN3A2 BUB1 BUB1B C11orf87 C11orf96 C19orf81 C1QL1 C1QL3 C1QTNF1 C1QTNF12 C1RL C1S C1orf115 C1orf216 C2 C20orf203 C21orf91 C5orf34 C6orf118 CA10 CA8 CABCOCO1 CACNA1I CACNA2D3 CALB1 CALCB CALD1 CALHM5 CAPG CAPN6 CARD10 CARMIL1 CAST CBLN2 CBR1 CCDC102A CCDC125 CCDC33 CCDC68 CCDC80 CCDC88B CCDC9 CCK CCN1 CCN2 CCNA2 CCNB1 CCNB1IP1 CCND1 CCND2 CD248 CD36 CD55 CD82 CDC20 CDC42EP1 CDC6 CDCA5 CDCA8 CDH2 CDH23 CDH6 CDH7 CDH9 CDHR1 CDHR3 CDK1 CDK2 CDK6 CDKN1A CDKN1C CDT1 CDYL2 CEBPA CEBPB CEBPD CELSR1 CENPM CENPN CEP55 CERKL CFAP144 CFAP251 CFAP58 CFC1 CHADL CHEK1 CHEK2 CHL1 CHRDL1 CHRM2 CHRM5 CHST15 CHST2 CHST6 CIB1 CILP2 CKS1B CKS2 CLCN5 CLCNKB CLDN6 CLIC1 CLMP CLN6 CLSPN CLUL1 CLVS1 CLYBL CMTM7 CMTM8 CNGA3 CNN1 CNNM1 CNR1 CNTN2 CNTN4 CNTN5 CNTN6 CNTNAP5 COL18A1 COL1A1 COL20A1 COL22A1 COL24A1 COL27A1 COL2A1 COL3A1 COL4A5 COL4A6 COL5A1 COL5A2 COL6A2 COL9A1 CORIN CORT CPA4 CPAMD8 CPNE4 CPNE6 CPT1A CRB2 CREB3L1 CRH CRHBP CRISPLD2 CRPPA CRYBG1 CSMD1 CSPG4 CSRNP1 CTBS CTNNA3 CTSC CTSH CTSO CXCL12 CXCL14 CXCR4 CYBA CYP27A1 CYP2E1 CYSTM1 CYYR1 DACT1 DBP DCAF12L2 DCBLD2 DDR2 DENND1C DEPDC1 DEPDC1B DERL3 DGKG DGKK DHRS3 DHRS4 DHRS4L2 DHX58 DIRAS3 DKKL1 DLGAP1 DLGAP5 DLK1 DLX5 DLX6 DMBX1 DMRTA1 DMRTA2 DNAH12 DNAJB4 DNASE2B DOCK10 DOCK6 DOK6 DPP6 DRAM1 DRP2 DSG2 DSN1 DSP DTL DUSP10 DUSP15 DUSP23 DUSP9 DYNLT3 E2F1 EAF2 EBF2 ECE2 ECT2 EDNRB EEF1AKMT3 EFCC1 EFEMP1 EFHD1 EFNA4 EFS EGFL7 EGFR EHD2 EHD4 EIF1AY ELF4 ELN EMID1 EMP1 EMP2 EMP3 ENC1 ENO3 ENPP1 EOMES EPHA2 EPHA5 EPHB4 EPPK1 ERO1B ESPNL ESRRG ETS1 EXO1 EZR F11R FAH FAIM FAM110B FAM111A FAM114A1 FAM124A FAM131C FAM181A FAM43B FAM89A FANCD2 FANCI FAT4 FBLN2 FCGRT FEZF2 FGFBP3 FGFR3 FGFRL1 FKBP10 FLNC FLT4 FN1 FOXA1 FOXB1 FOXD2 FOXD4 FOXJ1 FOXM1 FOXO4 FOXS1 FRAS1 FREM1 FREM2 FRMD4B FRRS1L FSTL1 FSTL5 FUT1 FYCO1 FZD2 FZD9 GABRG2 GABRG3 GABRQ GADD45B GAL3ST1 GALM GALNT12 GALNT14 GALNT17 GALNTL6 GAS1 GAS2 GAS7 GASK1B GATA2 GATA3 GATD3 GCK GDF15 GDF6 GEM GFRA2 GHRH GINS2 GJA1 GLDN GLIPR2 GLIS3 GLMP GLRA2 GLRA3 GNG5 GNG8 GOLGA6L10 GPC3 GPD1 GPD2 GPER1 GPM6A GPR149 GPR179 GPR50 GPR88 GPRC5C GPX8 GRAMD1C GRB10 GRIA4 GRIN2B GRIP1 GRIP2 GRM1 GRM7 GSG1 GSN GTF2H2 GTSE1 GUCA1A GUCY1A1 GULP1 GYPC H2AC12 H2AC13 H2AC16 H2AJ H2AX H2BC11 H2BC12 H2BC17 H2BC9 H3C2 H3C8 H4C2 HAP1 HAUS4 HBQ1 HCRTR2 HELZ2 HEPH HERC6 HFE HGF HJURP HLA-A HLA-B HLA-DPB1 HLA-E HMCN2 HMGA2 HMGB2 HMGN5 HMMR HMOX1 HROB HS3ST3B1 HSPA12A HSPA1A HSPA1L HSPB1 HSPG2 IAH1 ICAM5 ID1 ID3 ID4 IER3 IFI6 IFITM10 IGF2 IGFBP3 IGSF1 IGSF5 IL13RA2 IL27RA IMPDH2 INPPL1 INSYN2B IQCJ-SCHIP1 IQGAP1 IQGAP2 IRAG2 IRAK1 IRF1 IRX1 IRX2 IRX5 ITGA2 ITGA5 ITGB5 ITIH5 ITPKB ITPR2 ITPR3 JAK3 JAKMIP3 KANK2 KCNA5 KCNB2 KCNC2 KCNH3 KCNH5 KCNJ4 KCNJ5 KCNJ8 KCNK2 KCNMB2 KCNT1 KCTD12 KCTD19 KDELR3 KHNYN KIAA1217 KIAA1671 KIF11 KIF15 KIF20A KIF23 KIF2C KIF4A KIFC1 KIRREL2 KIZ KLF12 KLF15 KLHL29 KRT18 KRT8 L3MBTL4 LACTB2 LAMA1 LAMB2 LAMP5 LANCL3 LARGE1 LCA5L LCN12 LEF1 LENG9 LFNG LGALS1 LGALS3 LGALS3BP LHX5 LIMCH1 LIN28B LINGO3 LIPG LIX1 LLGL2 LMO2 LMOD1 LOXL4 LPAR1 LPAR6 LRATD2 LRFN5 LRIG3 LRP10 LRRC36 LRRC3B LTBP1 LUM LYNX1 MAB21L1 MAD2L1 MAF MAFA MAFB MAGT1 MAOA MAOB MAP10 MAP1LC3A MAP4K1 MAPK15 MAPKAPK3 MASP1 MATK MBNL3 MCAM MCHR1 MCM10 MCM2 MCM3 MCM5 MCM6 MCUB ME1 MEGF10 MEGF6 MEIS1 MEIS2 MELK MELTF METAP1D METRN MFGE8 MFNG MGST1 MICA MICAL2 MIPOL1 MIS18BP1 MMEL1 MMP14 MMRN2 MOV10 MPZ MRC2 MRI1 MROH6 MSTN MSX1 MTUS1 MUC1 MVP MXD3 MYBL2 MYH14 MYH9 MYLK2 MYO10 MYO15B MYO5B MYO7A MYOM2 MYRIP NAPRT NBPF19 NBPF26 NBPF8 NCAPG NCAPH NCEH1 NDC80 NDE1 NEBL NECAB1 NEDD4 NEDD9 NEK2 NELL1 NES NETO2 NEUROG2 NFE2L2 NFKB2 NHERF1 NHLH2 NIBAN1 NID1 NKAIN3 NKX2-1 NKX6-1 NLRP2 NLRX1 NOD1 NOG NOMO3 NOTCH2 NOTCH3 NOTUM NPAS3 NPC2 NPIPB2 NPM3 NPNT NPPC NPTX1 NPY1R NR2E1 NR3C2 NR5A1 NRGN NRTN NRXN3 NT5DC3 NTM NTN1 NTN4 NTRK3 NTSR1 NUAK2 NUF2 NUP62CL NUTM2D NUTM2F NXPH1 OLFM1 ONECUT1 OPLAH OPRK1 ORC1 ORC6 OSGIN1 OTOF OTP OTX1 P4HA2 P4HB PABIR2 PACSIN3 PALD1 PALM3 PALMD PAMR1 PAPPA2 PAPSS2 PARP14 PARP4 PAX6 PBX1 PBX3 PBXIP1 PCARE PCDH11Y PCDH8 PCDHA11 PCDHA6 PCDHA9 PCDHB13 PCDHB6 PCDHB8 PCDHGA8 PCDHGB4 PCDHGB6 PCDHGB7 PCDHGC3 PCK2 PCP4L1 PCSK2 PCSK9 PDE1A PDE1B PDGFRB PDIA5 PDYN PDZRN3 PDZRN4 PEG3 PERP PGF PHF19 PHF24 PHLDA1 PHLDB2 PHYHD1 PHYHIP PI15 PID1 PIEZO1 PIEZO2 PIK3R5 PILRB PIMREG PIP5K1B PIR PIRT PITX2 PIWIL2 PKN3 PKP2 PLA2G3 PLA2R1 PLAAT3 PLAT PLCD3 PLCXD2 PLEKHB1 PLEKHD1 PLEKHG4 PLEKHG4B PLIN3 PLK1 PLP2 PLPP3 PLS3 PLSCR1 PLXNA2 PLXND1 PMAIP1 PNMA3 PNMA6A PNMA6F PNPLA4 PNPLA7 POC1A POFUT3 POGLUT3 POLE2 POLR2J3 POLR3D PON2 POU4F1 POU6F2 PPARA PPEF1 PPL PPP1R17 PPP1R1A PPP1R3B PPP1R3C PPP2R2C PRC1 PRCD PRDM8 PRELID2 PREX1 PRIMA1 PRKAR1B PRKCB PRKCD PRKCG PRKG2 PRPH PRSS16 PRSS33 PRSS56 PRTN3 PRXL2C PSCA PSMD5 PSTPIP2 PTER PTGER1 PTGES PTGR1 PTHLH PTPN13 PTPN3 PTPRH PTPRN2 PTPRT PTPRU PTPRZ1 RAB11FIP1 RAB37 RAB3IL1 RAI2 RAMP1 RAP2B RARRES2 RASA4 RASEF RASL11B RASSF2 RBFOX1 RBM47 RBMS3 RCAN2 REC8 REEP4 REPS2 REST RET RFX2 RFX4 RGS2 RGS8 RHBDD1 RHBDF1 RHCE RHEBL1 RHOC RHPN2 RILPL2 RINL RIOX2 RIPOR2 RNF175 RNF32 RNLS ROBO3 RPL9 RPP25 RPRM RPS28 RRAD RRAS RREB1 RRP12 RSPH1 RUNX1T1 RWDD2B RYR1 RYR3 S100A6 S1PR3 SACK1G SAPCD2 SARDH SATB1 SCML1 SCN5A SCPEP1 SCRT2 SDC4 SEC14L5 SEC24D SELENBP1 SELENOM SEMA3D SERPINF1 SERPINH1 SERTM1 SEZ6L SFRP1 SGK2 SH2D5 SH3BP5 SHC1 SHH SHISA2 SHISA9 SHISAL2A SHOX2 SHROOM1 SHTN1 SIGIRR SIM2 SIRPA SIX4 SIX5 SLC12A4 SLC15A2 SLC18A1 SLC1A5 SLC1A6 SLC25A43 SLC29A1 SLC2A10 SLC2A12 SLC30A10 SLC30A8 SLC35D2 SLC38A4 SLC39A11 SLC46A3 SLC66A3 SLC67A1 SLC6A1 SLC7A2 SLC7A4 SLCO1A2 SLCO4A1 SLFN5 SLIT3 SMAD3 SMCO4 SMIM1 SMPD3 SMTNL2 SNCG SNTB1 SNTG2 SOX13 SOX14 SOX21 SP8 SPAG4 SPARCL1 SPATA18 SPATC1L SPC24 SPEF1 SPICE1 SPINT1 SPON1 SPON2 SPR SPSB1 SPTY2D1 SRGAP2B SRMS SRPRA SSH3 SST SSTR2 ST6GAL2 ST8SIA4 ST8SIA5 STARD13 STAT5A STAT6 STK17B STK26 STK3 STK32B STN1 STOM STON1 STRA6 SUCLG2 SULF1 SUMF1 SYN2 SYN3 SYNDIG1L SYNPO2 SYT9 SYTL1 SYTL2 SYTL5 TACC3 TAF4B TAFA5 TAGLN2 TAL1 TAL2 TBX10 TCEAL2 TCF4 TCIM TESC TESMIN TEX15 TEX30 TGDS TGFB1 TGFB3 TGFBR3 TGIF1 TGIF2 THNSL2 THSD4 TIAM1 TIAM2 TIMP1 TIMP3 TINCR TJP2 TJP3 TLCD1 TLCD2 TMCC3 TMEM131L TMEM132B TMEM132E TMEM144 TMEM191B TMEM38B TMEM42 TMEM54 TMEM97 TNC TNFAIP2 TNFAIP8 TNFRSF19 TNFSF9 TNNI3 TNR TNS3 TNXB TOM1L1 TOP2A TP53 TPBG TPPP3 TPX2 TRAF1 TRIM47 TRIM56 TRIM58 TRIP10 TRIP13 TRMO TROAP TRPC5 TST TSTD1 TTC34 TTC6 TTK TTN TUBA1C TUBA4A TWIST1 TXLNB TXNDC5 UACA UAP1L1 UBE2C UCP2 UHRF1 UNC13C UNC5B UNC5CL UNC93B1 UNCX USP2 USP44 UTY VAMP1 VAX1 VIM VPS26A VWA7 VWC2L VWDE WASF2 WDR62 WFDC1 WFS1 WIPF1 WIPF3 WNT10B WNT5A WNT5B WSCD2 WWTR1 XRCC2 YAP1 YBX3 YIPF2 ZBTB42 ZBTB7B ZC3H12A ZC3HAV1 ZCCHC24 ZDHHC12 ZDHHC23 ZEB2 ZFP28 ZFP36L1 ZFP36L2 ZFPM2 ZNF155 ZNF185 ZNF229 ZNF248 ZNF283 ZNF300 ZNF385B ZNF391 ZNF471 ZNF501 ZNF502 ZNF503 ZNF562 ZNF572 ZNF667 ZNF680 ZNF726 ZNF736 ZNF804A ZNF829 ZNF835 ZNF880 ZWINT
